Source: Rummagene, which extracts columns of genes from supplementary tables. Genes are given as human symbols even where the study used another organism, and not in the table's order.

Genes (19): UBE3A FGF1 CA8 KCNIP4 PLXNA2 DPPA4 COL17A1 GRM7 TAFA2 ZWINT PHF11 HTR2A RAF1 SLC2A1 TRIM38 NRG3 GRIK2 SOX4 ESRRG
Column: v1.xml-Table_2-Gene

Genes (17): DPPA4 RAF1 CA8 TRIM38 GRIK2 NRG3 ZWINT FGF1 ESRRG SOX4 HTR2A COL17A1 PHF11 KCNIP4 PLXNA2 UBE3A GRM7
Column: v1.xml-Table_4-Unnamed_0; v1.xml-Table_5-Unnamed_0

Paper: PMC4373555
